Paper: PMC4660212
Gene lists read by software from the paper's tables and supplementary files (Rummagene). Names were converted to human gene symbols, whatever the organism studied; row order is not kept.

Column: ncomms9840-s2.xlsx-Data_S1_CT-antigens-Gene_Name
Caption: Supplementary Data 1Description of CT-antigens screened
Genes (93): MAGEB3, CAGE1, LDHC, MAGEB6, FMR1NB, ACTL8, LIPI, DDX53, SSX2, CTCFL, MAGEA1, SSX1, CTAG1B, CCDC110, MORC1, ZNF165, IGSF11, TMEFF2, MAGEC3, MAGEC1, CTAGE1, ODF2, TFDP3, CTAG2, SPA17, SPAG9, SYCP1, ATAD2, CALR3, ODF1, COX6B2, FTHL17, SLCO6A1, PASD1, SAGE1, FATE1, TPTE, ACRBP, MAGEC2, OIP5, IL13RA2, CCDC62, TEX15, NXF2, MAGEB5, MAGEA10, SSX4, SPATA19, TSGA10, MAGEA4, MAGEB1, LEMD1, DPPA2, PRAME, AKAP3, TENT5D, MAGEA8, BRDT, PIWIL2, MAGEB4, HORMAD1, CT55, CT83, PRSS50, PLAC1, TDRD1, LUZP4, SPMAP2, MAGEA9, ARMC3, CABYR, LY6K, DDX43, IGF2BP3, XAGE2, MAGEA11, CSAG2, ADAM2, MAGEA2, PAGE2, CIMAP1A, TMEFF1, MAGEB2, PAGE4, TSPY1, SPANXN5, CRISP2, MAGEA12, TEX101, DKKL1, SPO11, CSAG1, PAGE5

Column: ncomms9840-s5.xlsx-Data_4a_Wnt-CTA
Caption: Supplementary Data 4(a-d) CTA's scoring in signaling screens (ligand induced or basal signaling)
Genes (49): MAGEC2, CT55, PLAC1, CAGE1, SSX2, SPMAP2, DPPA2, MAGEA9, MAGEA6, CSAG2, SSX1, CCDC62, BAGE, ATAD2, AKAP3, TFDP3, SYCP1, PAGE5, MAGEA2, SPAG9, PAGE2, ZNF165, ODF2, FATE1, MAGEA4, MAGEC1, OIP5, TSGA10, MAGEA8, PRAME, MORC1, MAGEB4, ACRBP, IGSF11, CSAG1, XAGE2, TMEFF1, PASD1, TPTE, CT45A1, GAGE4, SPANXN5, IL13RA2, IGF2BP3, PRSS50, MAGEB2, SPATA19, MAGEB1, MAGEA1

Column: ncomms9840-s5.xlsx-Data_4b_HIF-CTA
Caption: Supplementary Data 4(a-d) CTA's scoring in signaling screens (ligand induced or basal signaling)
Genes (10): DDX53, MAGEA6, BRDT, DKKL1, CTCFL, PAGE4, LDHC, PIWIL2, IGF2BP3, SAGE1

Column: ncomms9840-s5.xlsx-Data_4c_TGFB-CTA
Caption: Supplementary Data 4(a-d) CTA's scoring in signaling screens (ligand induced or basal signaling)
Genes (29): ZNF165, PASD1, TMEFF1, IL13RA2, MORC1, MAGEA1, CSAG2, TSGA10, FTHL17, ARMC3, ODF2, CT45A1, DDX53, PRAME, DPPA2, MAGEA4, IGF2BP3, CSAG1, MAGEA11, TENT5D, SSX4, AKAP3, MAGEB4, ACTL8, PRSS50, SPATA19, COX6B2, FATE1, DKKL1

Column: ncomms9840-s5.xlsx-Data_4d_NF-Kb-CTA
Caption: Supplementary Data 4(a-d) CTA's scoring in signaling screens (ligand induced or basal signaling)
Genes (27): MAGEA11, MAGEB6, MAGEB3, IL13RA2, CCDC62, CT45A1, ARMC3, SSX2, BAGE, MORC1, LDHC, CAGE1, ODF2, MAGEB4, PRSS50, DPPA2, BRDT, SSX1, IGSF11, FATE1, CSAG2, MAGEA1, TENT5D, MAGEB2, ODF1, XAGE2, OIP5

Column: ncomms9840-s8.xlsx-Sheet1-Supplementary_Table_7_Sequences_or_Catalog_Numbers_for_Primers_used_in_qPCR
Caption: Supplementary Data 7Table containing catalog number or primer sequences for qPCR primers used in this study
Genes (65): GAPDH, ADAM2, NXF2, SPATA19, SPANXN5, MAGEB3, PIWIL2, ODF1, SNAI1, CTAGE1, MAGEA11, LUZP4, SMURF2, CA9, TEX101, CIMAP1A, AXIN2, XAGE2, FMR1NB, LDHC, TSGA10, SMAD2, TENT5D, FATE1, PRSS50, MAGEB6, MAGEB4, ARMC3, DKKL1, MORC1, SPO11, ANGPTL4, DPPA2, FTHL17, SPANXC, PAGE5, CCN4, RNF183, IGF2BP3, CAGE1, ACRBP, ZNF165, PAGE4, RPL27, PMEPA1, COX6B2, SLCO6A1, PLAC1, SMAD7, CTCFL, TFDP3, TPTE, IGSF11, SPMAP2, AKAP3, PFKFB4, CALR3, BAGE, CCDC110, CCDC62, BRDT, LEMD1, DDX53, CRISP2, TEX15

Column: ncomms9840-s6.xlsx-Data_S5b-GREAT_Pathway_Analysis_Associated_with_Figure_5c
Caption: Supplementary Data 5WHIM12-ZNF165-V5 ChIP-Seq. (a)WHIM12-ZNF165-V5 ChIP-Seq peaks and GREAT-associated genes. (b) GREAT-associated genes that comprise the enriched pathways generated from GREAT Pathway Analysis
Genes (23): E2F5, CREBBP, MAP3K20, GSK3B, MEF2C, BMP7, PML, NUP214, SMURF2, ATF6, RCAN1, CDC25B, DLX1, PTPN1, ITGB5, MYC, MAP3K1, SMAD7, XPO1, BCL2L1, HSPA8, CTLA4, PRKCQ

Column: ncomms9840-s6.xlsx-Data_S5b-Unnamed_1; ncomms9840-s6.xlsx-Data_S5b-Unnamed_2
Genes (22): CTLA4, MAP3K20, SMAD7, PML, DLX1, MAP3K1, BCL2L1, E2F5, ITGB5, MYC, GSK3B, RCAN1, XPO1, PTPN1, CREBBP, SMURF2, HSPA8, NUP214, CDC25B, ATF6, MEF2C, PRKCQ

Column: ncomms9840-s6.xlsx-Data_S5b-Unnamed_3
Genes (18): GSK3B, BCL2L1, CTLA4, BMP7, XPO1, SMAD7, PTPN1, NUP214, RCAN1, BMPR1A, PRKCQ, MEF2C, SMURF2, CDC25B, MAP3K1, CREBBP, MAP3K20, ATF6

Column: ncomms9840-s6.xlsx-Data_S5b-Unnamed_4
Genes (10): CREBBP, NUP214, PTPN1, XPO1, RCAN1, PRKCQ, CTLA4, MAP3K1, GSK3B, BCL2L1

Column: ncomms9840-s6.xlsx-Data_S5b-Unnamed_5
Genes (13): BCL2L1, GSK3B, PTPN1, MEF2C, CDC25B, PRKCQ, CTLA4, RCAN1, XPO1, NUP214, ATF6, MAP3K1, CREBBP

Column: ncomms9840-s6.xlsx-Data_S5b-Unnamed_6
Genes (14): PRKCQ, MAP3K20, CREBBP, RCAN1, XPO1, BCL2L1, CTLA4, MEF2C, PTPN1, GSK3B, MAP3K1, ATF6, NUP214, CDC25B

Column: ncomms9840-s3.xlsx-Data_S2A_Nanostring_Codeset-Gene
Caption: Supplementary Data 2Definition of CTA Expression. (a) Nanostring Codeset with sequences for detection of each gene. (b) Nanostring expression values across twenty tumor derived cell lines. (c) Nanostring and qPCR Ct values for CT-antigens across testbed cell lines
Genes (92): ODF1, CT55, PASD1, CRISP2, CABYR, ODF2, MAGEB6, PAGE4, ATAD2, CAGE1, LUZP4, PLAC1, XAGE2, MAGEB5, TEX15, SPATA19, SPMAP2, COX6B2, NXF2, TMEFF1, CTCFL, MAGEB3, SPANXN5, IL13RA2, MAGEB4, MORC1, MAGEB2, CALR3, MAGEA11, FMR1NB, CCDC110, SSX4, TFDP3, CSAG1, SYCP1, PAGE5, MAGEC1, CTAG2, MAGEA12, HORMAD1, CTAGE1, DDX43, PAGE2, PIWIL2, ZNF165, SPAG9, TEX101, MAGEC2, MAGEC3, MAGEA1, SPA17, BRDT, DPPA2, PRSS50, FTHL17, SPO11, ADAM2, CTAG1B, FATE1, TPTE, ACRBP, MAGEB1, SSX1, BAGE, LDHC, TDRD1, SLCO6A1, OIP5, IGF2BP3, ACTL8, CCDC62, TSGA10, MAGEA8, TENT5D, MAGEA10, SSX2, CIMAP1A, MAGEA9, SAGE1, CT83, LY6K, TMEFF2, AKAP3, DDX53, DKKL1, IGSF11, PRAME, LEMD1, LIPI, MAGEA4, MAGEA2, ARMC3

Column: ncomms9840-s3.xlsx-Data_S2B_Nanostring_Expression-Unnamed_0
Genes (96): MAGEA12, SSX2, SPAG9, CSAG2, MAGEA2, CT55, PAGE2, DPPA2, CT47A2, DDX53, MAGEA10, COX6B2, CIMAP1A, ZNF165, ADAM2, ODF2, MAGEB4, CAGE1, XAGE2, CT45A1, MORC1, PAGE5, TFDP3, CSAG1, BAGE, AKAP3, ACRBP, MAGEB6, LUZP4, MAGEB5, BRDT, SPANXN5, TSGA10, PRAME, PASD1, MAGEA4, CT83, IGF2BP3, CTAG2, MAGEC3, PIWIL2, TDRD1, LIPI, LEMD1, TSPY1, FTHL17, SSX4, CTAGE1, MAGEB1, SLCO6A1, MAGEC2, ACTL8, SSX1, SPO11, FATE1, ATAD2, FMR1NB, TMEFF1, TEX101, PLAC1, MAGEA9, ODF1, IL13RA2, CRISP2, CTAG1B, TPTE, MAGEB2, SPMAP2, OIP5, TMEFF2, CABYR, CCDC62, CCDC110, DDX43, PAGE4, MAGEA11, MAGEA8, SYCP1, HORMAD1, DKKL1, CALR3, NXF2, MAGEA1, IGSF11, PRSS50, ARMC3, TEX15, SPATA19, LDHC, CTCFL, LY6K, MAGEB3, MAGEC1, SPA17, TENT5D, SAGE1

Column: ncomms9840-s3.xlsx-Data_S2C_CTA_Expression-Unnamed_0
Genes (95): CCDC62, CABYR, TSPY1, SPO11, CSAG1, TDRD1, PASD1, CRISP2, IGSF11, CCDC110, SSX1, SPAG9, OIP5, MAGEA2, ARMC3, ACRBP, CTAGE1, MAGEA1, TEX15, MAGEB3, MAGEA10, MAGEA8, CT83, FTHL17, PRSS50, DDX53, FATE1, ADAM2, CT47A2, MAGEB6, SPMAP2, PAGE5, SPATA19, CAGE1, XAGE2, LEMD1, MAGEA4, TPTE, TMEFF1, ATAD2, CALR3, CTCFL, IGF2BP3, PIWIL2, AKAP3, NXF2, LY6K, LDHC, CIMAP1A, SYCP1, LIPI, SLCO6A1, MAGEA12, BRDT, FMR1NB, ODF1, MAGEC3, MAGEB4, PRAME, SSX4, DDX43, MAGEB5, CT45A1, MORC1, BAGE, PAGE4, TENT5D, TSGA10, CTAG2, SSX2, TEX101, MAGEC1, MAGEA11, HORMAD1, TMEFF2, DKKL1, MAGEC2, LUZP4, ZNF165, TFDP3, CTAG1B, PLAC1, PAGE2, MAGEB2, ODF2, IL13RA2, SPANXN5, MAGEB1, SPA17, CT55, MAGEA9, ACTL8, COX6B2, SAGE1, DPPA2

Column: ncomms9840-s4.xlsx-Data_3a_Survival-Gene; ncomms9840-s4.xlsx-Data_3b_Viability-Unnamed_0; ncomms9840-s4.xlsx-Data_3c_Proliferation-Gene; ncomms9840-s4.xlsx-Data_3d_HIF-Gene; ncomms9840-s4.xlsx-Data_3e_TGFb-Gene; and 2 more
Caption: Supplementary Data 3Z-scores for (a-c) cell biological screen and (d-g) ligand-induced signaling screens
Genes (98): ATAD2, LDHC, PIWIL2, SPANXC, ODF1, LY6K, NXF2, TDRD1, BRDT, TENT5D, TEX15, SYCP1, CABYR, MAGEB5, MAGEA6, DDX43, MAGEB6, SSX1, PRSS50, CTAGE1, OIP5, CIMAP1A, DPPA2, MAGEA11, IGSF11, MAGEA1, CT83, ACRBP, LIPI, CCDC110, PAGE2, MAGEA8, MAGEB1, ADAM2, CTCFL, SPATA19, ZNF165, AKAP3, PASD1, LUZP4, CT47A2, TFDP3, SAGE1, CT55, IL13RA2, PRAME, MAGEA4, FMR1NB, PAGE5, MAGEC2, TPTE, MAGEA10, TMEFF1, XAGE2, SSX4, MAGEA9, SLCO6A1, CSAG2, CALR3, MAGEA12, TEX101, CCDC62, MAGEB3, PLAC1, FTHL17, MAGEC3, ARMC3, MAGEB2, CAGE1, LEMD1, SPANXN5, SPA17, FATE1, ODF2, TSGA10, HORMAD1, CSAG1, DKKL1, PAGE4, TMEFF2, MORC1, SPO11, CRISP2, BAGE, SPAG9, MAGEA2, MAGEC1, DDX53, CT45A1, MAGEB4, CTAG1B, SPMAP2, GAGE4, COX6B2, ACTL8, CTAG2, SSX2, IGF2BP3
